Gene lists read by software from the paper's tables and supplementary files (Rummagene). Names were converted to human gene symbols, whatever the organism studied; row order is not kept.

Genes (9): CTC1, DKC1, NOP10, POT1, STN1, TERF1, TERF2IP, TERT, WRAP53
Column: 12881_2015_151_MOESM1_ESM.docx-2-GL

Genes (20): ACVR2B, CFAP53, CLMP, CRELD1, DNAAF1, DNAAF19, DNAAF3, DNAH11, DNAI1, GATA4, HES7, INVS, MEGF8, NODAL, ODAD1, PKD2, PRKAR1A, SCN5A, SMAD2, UBR1
Column: 12881_2015_151_MOESM1_ESM.docx-3-Gene

Genes (17): ALOX15B, ARHGEF15, ATP1B2, CHRNB1, CNTROB, CTC1, DHRS7C, HES7, KCTD11, KRABD2, MFSD6L, NEURL4, ODF4, PER1, SLC16A13, VAMP2, ZBTB4
Column: 12881_2015_151_MOESM1_ESM.docx-6-Gene

Paper: PMC4422476
